Gene lists read by software from the paper's tables and supplementary files (Rummagene). Names were converted to human gene symbols, whatever the organism studied; row order is not kept.

Genes (10): FOXI1, FOXJ1, ITGA6, KRT18, KRT5, MUC5AC, SCGB1A1, TBP, TSLP, TUBB4B
Column: 41598_2022_Article_11700.nxml--Gene
Caption: RNA was isolated from Ap-O AO using the Qiagen RNeasy Mini Kit (cat # 74**1**)  Accession number of assays used to characterize apical-out airway organoidsKRT5ITGA6FOXJ1TUBB4BSCGB1A1MUC5ACKRT18TSLPFOXI1TBP

Paper: PMC9089294
